Gene lists read by software from the paper's tables and supplementary files (Rummagene). Names were converted to human gene symbols, whatever the organism studied; row order is not kept.

Genes (15): CCAR1, CCNT1, CREB1, DDX1, DPF2, HDAC7, HMGB2, JUN, JUP, LPXN, PHF8, PPARG, TDRD3, ZC4H2, ZNF329
Column: mmc4.docx-0-Protein

Paper: PMC11647654
